Source: Rummagene, which extracts columns of genes from supplementary tables. Genes are given as human symbols even where the study used another organism, and not in the table's order.

Genes (9): GJB2 GJA1 SLC12A2 SLC26A4 ATP1A1 KCNQ1 GJB6 BSND ATP1B2
Column: DNEU-86-0.nxml-TABLE_1-Gene

Genes (8): GJB6 BSND ATP1B2 KCNQ1 SLC26A4 SLC12A2 GJA1 GJB2
Column: DNEU-86-0.nxml-TABLE_2-ATP1A1

Paper: PMC12832121
